Paper: PMC12363384 (part 14 of 22)
Gene lists read by software from the paper's tables and supplementary files (Rummagene). Names were converted to human gene symbols, whatever the organism studied; row order is not kept.

Column: FSB2-39-e70951-s009.xlsx-DS5_3-Unnamed_4
Genes (679): AAMDC, ABCF1, ABRACL, ACAA1, ACAA2, ACAD9, ACADM, ACAT1, ACAT2, ACO2, ACOT8, ACOX1, ACSL3, ACSL4, ACSL6, ACSS3, ACTA2, ACTN1, ACTN4, ADAMTS4, ADD3, AHCYL2, AHSA1, AK2, AKR1B1, AKR1B10, ALAD, ALDH18A1, ALDH1A1, ALDOA, ALDOC, ALPL, ANKRD17, ANP32E, ANXA5, ANXA6, AP1B1, AP1G1, AP2B1, AP2S1, APEH, API5, APRT, ARF4, ARGLU1, ARHGDIA, ARID1A, ARL8A, ARPC1A, ARPC1B, ARPC2, ARPC4, ARPC5, ARPC5L, ASAH1, ASL, ATG16L1, ATP1A1, ATP2A2, ATP5F1B, ATP5MF, ATR, BAG2, BANF1, BCAP31, BCAT1, BCL2L13, BLMH, BSG, C1QBP, C4A, CAB39, CACYBP, CALML5, CALU, CAND1, CAPG, CAPN1, CAPZA1, CASK, CAST, CAT, CAVIN2, CBX3, CBX5, CC2D1A, CCDC91, CCT2, CCT4, CCT5, CCT6A, CCT7, CD81, CDC42, CDC5L, CDH1, CDV3, CFAP43, CFL1, CHKB, CHMP4B, CKB, CLIC1, CLIC4, CLTA, CLTC, CMBL, CNDP2, CNN3, CNOT1, CNOT12, COL4A1, COL6A1, COMMD2, COPB2, COPS4, CORO1C, COTL1, COX5B, CRELD2, CRKL, CROT, CRYBG1, CS, CSDE1, CSRP2, CTBP1, CTNNA1, CTSB, CTSD, CTSH, CTSL, CTSS, CTSZ, CTTN, CUL1, CUL4B, CYB5R3, CYFIP1, CZIB, DARS1, DBI, DCTN2, DCXR, DDAH1, DDB1, DDX1, DDX23, DDX28, DDX6, DHDH, DIABLO, DIAPH1, DLAT, DLG1, DLST, DMD, DNAH8, DNAJA1, DNAJA2, DNAJB2, DNAJB4, DNAJB6, DNM1L, DNPEP, DOCK7, DPP7, DPYSL2, DSG2, DUSP28, DUT, DYNC1I2, DYNLL2, EDF1, EEF1D, EEF1E1, EEF1G, EEF2, EHD2, EIF2B5, EIF2S2, EIF3M, EIF4A1, EIF4A2, EIF4B, EIF4E, EIF5A, ELAVL1, ELOB, EML2, ENO1, ENPP6, EPB41L2, EPCAM, EPRS1, EPS8, ERBIN, ERH, ERP29, ESYT1, EWSR1, EXOC8, F11R, FABP5, FADD, FADS2, FASN, FAU, FBL, FBLN2, FBP1, FCSK, FH, FHL1, FKBP11, FLII, FLNB, FLRT2, FOLR1, FSCN1, FTH1, FUBP1, FUCA1, FUCA2, FUS, G3BP2, G6PD, GAA, GALK1, GALM, GBP1, GCLM, GDI2, GGPS1, GIT2, GLB1, GLG1, GLO1, GMDS, GMPPB, GMPS, GNAI3, GNAO1, GNB1, GNG10, GNG2, GNPDA1, GNS, GOLGB1, GOT2, GP2, GPD1L, GPI, GPLD1, GPX1, GPX3, GPX7, GRN, GRP, GSPT1, GSTM4, GUSB, GXYLT1, H1-0, H1-3, H1-4, H2BC21, HDDC2, HDLBP, HEBP1, HMGA1, HMGCS1, HMGN5, HMOX2, HNRNPA1, HNRNPA2B1, HNRNPA3, HNRNPAB, HNRNPC, HNRNPD, HNRNPH1, HNRNPM, HNRNPU, HNRNPUL2, HPRT1, HSD17B1, HSPA4, HSPA6, HSPD1, HSPE1, HTATSF1, HUWE1, IDE, IDI1, ILF2, IMPDH2, IPO7, ISLR, ISOC1, ITGB4, ITPKA, JUP, KARS1, KPNA4, KPNB1, KRT18, KRT19, KRT3, KRT78, KRT83, KRT85, LAMC1, LAMP1, LAMP2, LAMTOR5, LANCL2, LAP3, LASP1, LDHA, LDHB, LGALS1, LGALS3, LIMA1, LIN7C, LMAN2, LMNA, LMNB1, LMO7, LONP1, LRP2, LRRC59, LSM3, LSM6, LSM8, LUC7L, LUC7L3, LUZP1, LY6G6C, LZTFL1, MAP2K1, MARCKSL1, MAT2A, MBOAT2, MDH2, MID1, MIF, MOV10, MRC2, MSN, MSRA, MTPN, MTREX, MXRA8, MYDGF, MYH9, MYL6, MYO1B, MYO1D, NAE1, NAGK, NAMPT, NAP1L1, NASP, NDUFA9, NECTIN3, NES, NF2, NFIC, NID2, NME2, NME3, NNT, NOP16, NOTCH3, NPC2, NPM1, NQO1, NSFL1C, NT5C2, NUCB1, NUCB2, NUCKS1, NUDT9, NUP214, NUP37, NUTF2, OLFML2A, OSTF1, OTUB1, P4HB, PA2G4, PAAF1, PABPC4, PACSIN2, PAICS, PAK2, PALLD, PARN, PARP1, PCBP2, PCNA, PCYT1A, PDAP1, PDCD4, PDCD6, PDE2A, PDIA4, PDIA6, PEBP4, PFAS, PFDN2, PFKL, PFN1, PGAM1, PGAM2, PGK1, PGLS, PGLYRP1, PGM2, PGM3, PGRMC1, PHGDH, PINLYP, PKD2L2, PKM, PLBD1, PLBD2, PLCH1, PLEC, PLVAP, PLXDC1, PML, PNN, POLR2H, PPA2, PPIB, PPP1CA, PPP2R1A, PPP3CA, PPT1, PRDX1, PRDX5, PRKAR2A, PRKCSH, PRPF40A, PSAP, PSMA1, PSMA3, PSMA4, PSMA5, PSMA6, PSMA7, PSMB2, PSMB3, PSMB4, PSMB5, PSMB6, PSMB7, PSMB8, PSMC2, PSMC3, PSMD1, PSMD12, PSMD13, PSMD3, PSMD4, PSMD6, PSME1, PSMG2, PSPH, PTGES3, PTMA, PTPRF, PUDP, PYGB, QDPR, RAB10, RAB11B, RAB14, RAB25, RAB2A, RAB3GAP2, RAB5B, RAB8A, RABEP1, RAC2, RAD23A, RAD23B, RAI14, RANBP3, RAP1B, RAP1GDS1, RBBP4, RBBP7, RBM17, RBM25, RBM47, RBM8A, RBX1, RDX, REEP5, RNPS1, RO60, RPL10A, RPL11, RPL12, RPL13, RPL13A, RPL15, RPL17, RPL18A, RPL19, RPL23, RPL24, RPL26, RPL27, RPL28, RPL29, RPL3, RPL30, RPL32, RPL37, RPL37A, RPL38, RPL4, RPL6, RPL7, RPL7A, RPL8, RPLP0, RPLP2, RPN2, RPS10, RPS11, RPS13, RPS14, RPS15, RPS16, RPS18, RPS19, RPS20, RPS21, RPS25, RPS27, RPS27A, RPS3, RPS4X, RPS5, RPS6, RPS7, RPS9, RRBP1, RRM1, RTN3, RTN4, S100A14, S100A16, SAFB, SAP18, SAPCD2, SARNP, SCIN, SCRN1, SDC4, SEC23B, SEC24C, SEC61B, SEC62, SEMA3C, SEMA5A, SEPHS1, SEPTIN11, SEPTIN7, SERBP1, SET, SF3A3, SFN, SH3BGRL, SH3BGRL3, SHMT2, SIAE, SIRPA, SLC25A10, SLC25A12, SMPDL3A, SMPDL3B, SND1, SNRPA, SNRPB2, SNRPD1, SNRPG, SNX6, SOAT1, SOD3, SPARCL1, SPART, SRM, SRP9, SRSF4, SRSF6, SSRP1, ST13, STIP1, STK24, STMN1, STRN3, SUCLG1, SUMO1, SUMO3, SUPT16H, TAX1BP3, TBC1D17, TBL1XR1, TF, TFRC, TGM1, TGM2, TIA1, TIMP1, TIMP2, TJP2, TMED9, TMOD3, TMPO, TMSB10, TNXB, TOP1, TPD52L2, TPI1, TPM3, TPMT, TPP1, TPT1, TRIP10, TSLIG3B, TUBA1C, TUBB, TUFM, TWF2, TXNL1, TXNRD1, U2AF2, UAP1, UBAC2, UBE2L3, UBE2N, UBE2R2, UBE2Z, UCHL3, UFD1, UQCR10, UQCRC1, UQCRC2, UQCRH, USP4, USP7, VASN, VAT1, VDAC1, VDAC2, VIM, VIRMA, VNN1, VPS25, VPS26A, VPS29, WDR1, WFDC2, XDH, YIPF3, YKT6, YWHAB, YWHAE, YWHAG, YWHAH, YWHAZ, ZC3H18, ZNF638, ZRANB2

Column: FSB2-39-e70951-s009.xlsx-DS5_3-Unnamed_6
Genes (800): AAMDC, ABCF1, ABRACL, ACAA1, ACAA2, ACAD9, ACADM, ACAT1, ACAT2, ACO2, ACOT8, ACOX1, ACSL3, ACSL4, ACSL6, ACSS3, ACTA2, ACTG1, ACTN1, ACTN4, ACTR10, ACTR2, ADAMTS4, ADD3, AHCYL2, AHSA1, AIMP1, AIMP2, AK2, AKR1B1, AKR1B10, ALAD, ALDH18A1, ALDH1A1, ALDOA, ALDOC, ALPL, ALYREF, ANKRD17, ANP32E, ANXA1, ANXA2, ANXA5, ANXA6, AOX1, AP1B1, AP1G1, AP2B1, AP2S1, APEH, API5, APOBEC3H, APRT, ARCN1, ARF4, ARGLU1, ARHGDIA, ARID1A, ARL8A, ARPC1A, ARPC1B, ARPC2, ARPC4, ARPC5, ARPC5L, ASAH1, ASL, ATG16L1, ATP1A1, ATP2A2, ATP5F1A, ATP5F1B, ATP5F1D, ATP5IF1, ATP5ME, ATP5MF, ATP5PD, ATP6V1B2, ATP6V1G1, ATR, B3GNT6, B4GAT1, BAG2, BANF1, BASP1, BCAP31, BCAT1, BCL2L13, BLMH, BLVRB, BSG, C1QBP, C4A, CAB39, CACYBP, CALML5, CALR, CALU, CAND1, CANX, CAPG, CAPN1, CAPRIN1, CAPZA1, CASK, CAST, CAT, CAVIN2, CBX3, CBX5, CC2D1A, CCDC91, CCL2, CCT2, CCT4, CCT5, CCT6A, CCT7, CD163, CD81, CDC42, CDC5L, CDH1, CDV3, CFAP43, CFDP1, CFL1, CHCHD3, CHKB, CHMP4B, CKB, CLIC1, CLIC4, CLTA, CLTC, CMBL, CNBP, CNDP2, CNN3, CNOT1, CNOT12, COL4A1, COL6A1, COMMD2, COPB2, COPS4, COPZ1, CORO1C, COTL1, COX5B, CRELD2, CRKL, CROT, CRYBG1, CS, CSDE1, CSE1L, CSRP2, CTBP1, CTNNA1, CTSB, CTSD, CTSH, CTSL, CTSS, CTSZ, CTTN, CUL1, CUL4B, CYB5A, CYB5R3, CYFIP1, CZIB, DARS1, DBI, DBN1, DCTN2, DCXR, DDAH1, DDB1, DDX1, DDX23, DDX28, DDX6, DHDH, DIABLO, DIAPH1, DLAT, DLG1, DLST, DMD, DNAH8, DNAJA1, DNAJA2, DNAJB2, DNAJB4, DNAJB6, DNASE2, DNM1L, DNPEP, DOCK7, DPP7, DPYSL2, DSG2, DTD1, DUSP28, DUT, DYNC1I2, DYNLL2, EDF1, EEF1A1, EEF1D, EEF1E1, EEF1G, EEF2, EHD2, EIF1, EIF2A, EIF2B5, EIF2S1, EIF2S2, EIF3E, EIF3H, EIF3J, EIF3M, EIF4A1, EIF4A2, EIF4A3, EIF4B, EIF4E, EIF5A, ELAVL1, ELOB, ELOC, EML2, ENO1, ENPP6, EPB41L2, EPCAM, EPRS1, EPS8, ERBIN, ERH, ERP29, ERP44, ESYT1, EWSR1, EXOC8, EZR, F11R, FABP5, FADD, FADS2, FAF2, FAM3C, FASN, FAU, FBL, FBLN2, FBP1, FCSK, FH, FHL1, FKBP11, FLII, FLNB, FLRT2, FOLR1, FSCN1, FTH1, FUBP1, FUCA1, FUCA2, FUS, G3BP1, G3BP2, G6PD, GAA, GABARAPL2, GALK1, GALM, GBP1, GCLM, GDI2, GGPS1, GIT2, GLB1, GLG1, GLO1, GLRX3, GMDS, GMPPB, GMPS, GNAI3, GNAO1, GNB1, GNG10, GNG2, GNPDA1, GNS, GOLGB1, GOT2, GP2, GPD1L, GPI, GPLD1, GPX1, GPX3, GPX7, GRN, GRP, GSPT1, GSTM4, GUK1, GUSB, GXYLT1, H1-0, H1-3, H1-4, H2AZ2, H2BC21, HACD3, HARS2, HDDC2, HDLBP, HEBP1, HMGA1, HMGB1, HMGB2, HMGCS1, HMGN1, HMGN5, HMOX2, HNRNPA1, HNRNPA2B1, HNRNPA3, HNRNPAB, HNRNPC, HNRNPD, HNRNPH1, HNRNPK, HNRNPM, HNRNPU, HNRNPUL2, HPRT1, HSD17B1, HSP90AB1, HSP90B1, HSPA13, HSPA1B, HSPA4, HSPA5, HSPA6, HSPA8, HSPD1, HSPE1, HTATSF1, HUWE1, IDE, IDH1, IDI1, ILF2, IMPDH2, IPO7, ISLR, ISOC1, ITGB4, ITPKA, JUP, KARS1, KPNA4, KPNB1, KRIT1, KRT18, KRT19, KRT3, KRT78, KRT83, KRT85, LAMC1, LAMP1, LAMP2, LAMTOR5, LANCL2, LAP3, LASP1, LDHA, LDHB, LGALS1, LGALS3, LGMN, LIMA1, LIN7C, LMAN2, LMNA, LMNB1, LMO7, LONP1, LRP2, LRRC59, LSM3, LSM6, LSM8, LUC7L, LUC7L3, LUZP1, LY6G6C, LZTFL1, MAN2B1, MANF, MAP2K1, MAPDA, MARCKS, MARCKSL1, MAT2A, MBOAT2, MDH2, MID1, MIF, MIX23, MMUT, MOV10, MRC2, MSN, MSRA, MTPN, MTREX, MXRA8, MYDGF, MYH9, MYL6, MYL9, MYO1B, MYO1D, NAE1, NAGK, NAMPT, NAP1L1, NASP, NDUFA9, NECTIN3, NES, NF2, NFIC, NHERF1, NID2, NME2, NME3, NNT, NOAZFP, NOP16, NOP56, NOTCH3, NPC2, NPM1, NQO1, NSFL1C, NT5C2, NUCB1, NUCB2, NUCKS1, NUDT21, NUDT9, NUP214, NUP37, NUTF2, OLFML2A, OSTF1, OTUB1, P4HB, PA2G4, PAAF1, PABPC1, PABPC4, PACSIN2, PAICS, PAK2, PALLD, PARN, PARP1, PCBP2, PCNA, PCYT1A, PDAP1, PDCD4, PDCD6, PDE2A, PDIA3, PDIA4, PDIA6, PDLIM7, PEBP4, PFAS, PFDN2, PFKL, PFN1, PGAM1, PGAM2, PGK1, PGLS, PGLYRP1, PGM2, PGM3, PGRMC1, PHGDH, PINLYP, PKD2L2, PKM, PLA2G15, PLBD1, PLBD2, PLCH1, PLEC, PLOD1, PLVAP, PLXDC1, PML, PNN, POLR2H, PPA1, PPA2, PPIB, PPID, PPP1CA, PPP2R1A, PPP3CA, PPT1, PRDX1, PRDX5, PRKAR2A, PRKCSH, PRPF40A, PRXL2A, PSAP, PSMA1, PSMA3, PSMA4, PSMA5, PSMA6, PSMA7, PSMB2, PSMB3, PSMB4, PSMB5, PSMB6, PSMB7, PSMB8, PSMC2, PSMC3, PSMC5, PSMD1, PSMD12, PSMD13, PSMD2, PSMD3, PSMD4, PSMD6, PSME1, PSMG2, PSPH, PTGES3, PTMA, PTPRF, PUDP, PYGB, QARS1, QDPR, RAB10, RAB11B, RAB14, RAB25, RAB2A, RAB3GAP2, RAB5B, RAB8A, RABEP1, RAC2, RACK1, RAD23A, RAD23B, RAI14, RANBP3, RAP1B, RAP1GDS1, RBBP4, RBBP7, RBM17, RBM25, RBM47, RBM8A, RBX1, RDX, REEP5, RHOA, RNF114, RNPS1, RO60, RPL10A, RPL11, RPL12, RPL13, RPL13A, RPL15, RPL17, RPL18A, RPL19, RPL23, RPL24, RPL26, RPL27, RPL28, RPL29, RPL3, RPL30, RPL32, RPL37, RPL37A, RPL38, RPL4, RPL6, RPL7, RPL7A, RPL8, RPLP0, RPLP2, RPN2, RPS10, RPS11, RPS13, RPS14, RPS15, RPS16, RPS18, RPS19, RPS20, RPS21, RPS25, RPS27, RPS27A, RPS3, RPS4X, RPS5, RPS6, RPS7, RPS9, RRBP1, RRM1, RTN3, RTN4, S100A10, S100A14, S100A16, SAFB, SAP18, SAPCD2, SARNP, SCIN, SCRN1, SDC4, SEC23B, SEC24C, SEC61B, SEC62, SEMA3C, SEMA5A, SEPHS1, SEPTIN11, SEPTIN7, SERBP1, SET, SF3A3, SFN, SH3BGRL, SH3BGRL3, SHMT2, SIAE, SIRPA, SKP1, SLC25A10, SLC25A12, SLC25A3, SLC25A6, SMC1A, SMPDL3A, SMPDL3B, SND1, SNRPA, SNRPB2, SNRPD1, SNRPG, SNU13, SNX6, SOAT1, SOD3, SPARCL1, SPART, SPON1, SRM, SRP9, SRSF2, SRSF3, SRSF4, SRSF6, SRSF7, SSRP1, ST13, STIP1, STK24, STMN1, STRN3, SUCLG1, SULT1A1, SUMO1, SUMO2, SUMO3, SUPT16H, TARS1, TAX1BP3, TBC1D17, TBL1XR1, TCP1, TF, TFRC, TGM1, TGM2, TIA1, TIMM8A, TIMP1, TIMP2, TJP2, TMA7, TMBIM1, TMED10, TMED9, TMOD3, TMPO, TMSB10, TNXB, TOMM70, TOP1, TPD52L2, TPI1, TPM3, TPM4, TPMT, TPP1, TPT1, TRIP10, TSLIG3B, TUBA1C, TUBB, TUBB4B, TUFM, TWF2, TXNL1, TXNRD1, U2AF2, UAP1, UBA52, UBAC2, UBE2K, UBE2L3, UBE2N, UBE2R2, UBE2Z, UCHL3, UFD1, UQCR10, UQCRC1, UQCRC2, UQCRH, USO1, USP4, USP7, VASN, VAT1, VDAC1, VDAC2, VIM, VIRMA, VNN1, VPS25, VPS26A, VPS29, WDR1, WDR82, WFDC2, XDH, YBX1, YIPF3, YKT6, YWHAB, YWHAE, YWHAG, YWHAH, YWHAZ, ZC3H18, ZNF326, ZNF638, ZRANB2

Column: FSB2-39-e70951-s009.xlsx-DS5_3-Unnamed_9
Genes (85): ADAMTS4, ALDOA, ALPL, ANXA1, ASAH1, C1QBP, C4A, CALR, CALU, CASK, CD163, CFAP43, CKB, COL4A1, CRELD2, CTSB, CTSD, CTSH, CTSL, CTSS, CTSZ, FABP5, FAU, FBLN2, FLRT2, FOLR1, FUCA2, GLB1, GP2, GPI, GPLD1, GPX3, GPX7, GRN, GRP, GUSB, HNRNPA2B1, HSPA4, IDE, ISLR, LAMC1, LAMP2, LGALS1, LGALS3, LGMN, LMAN2, MIF, MYDGF, NAMPT, NID2, NPC2, NUCB1, OLFML2A, PDIA4, PGK1, PGLYRP1, PGRMC1, PINLYP, PLA2G15, PLBD1, PLBD2, PLOD1, PPT1, PSAP, RAB5B, RAP1GDS1, S100A14, S100A16, SEMA3C, SFN, SLC25A6, SMPDL3A, SMPDL3B, SOD3, SPARCL1, TF, TFRC, TGM2, TIMP1, TIMP2, TPT1, VASN, WFDC2, XDH, YBX1

Column: FSB2-39-e70951-s009.xlsx-DS5_4-Unnamed_4
Genes (1773): A2M, AAMDC, AARS1, AARSD1, ABCE1, ABCF1, ABHD10, ABHD14B, ABHD6, ABI1, ABRACL, ABRAXAS2, ACAA1, ACAA2, ACAD11, ACAD9, ACAT1, ACAT2, ACLY, ACO1, ACO2, ACOX1, ACP1, ACSF2, ACSL4, ACSL6, ACSS2, ACSS3, ACTA2, ACTN1, ACTN4, ACTR1A, ACTR1B, ACY1, ADAMDEC1, ADAMTS1, ADAMTS4, ADAR, ADD1, ADD2, ADGRL4, ADH5, ADK, ADRM1, ADSL, AEBP1, AFDN, AFG3L2, AGRN, AHCY, AHCYL2, AHNAK, AHSA1, AIF1, AIFM1, AIP, AK3, AKAP1, AKAP12, AKAP13, AKR1A1, AKR1B1, AKR1B10, AKT2, ALAD, ALCAM, ALDH16A1, ALDH18A1, ALDH1A1, ALDH2, ALDH3A2, ALDH7A1, ALDH9A1, ALDOA, ALDOC, ALPL, AMACR, AMPH, ANK2, ANK3, ANKFY1, ANKRD13A, ANKRD17, ANP32B, ANP32E, ANXA3, ANXA5, ANXA6, AOC3, AP1B1, AP1G1, AP1M2, AP2A2, AP2B1, AP3B1, AP3D1, AP3M1, APCS, APEH, API5, APIP, APOA4, APP, APPL1, APRT, ARF4, ARFGAP3, ARG1, ARGLU1, ARHGAP17, ARHGDIA, ARHGEF19, ARHGEF37, ARHGEF7, ARHGEF9, ARIH1, ARL1, ARL3, ARL6IP1, ARL8A, ARMC1, ARPC1B, ARPC2, ARPC3, ARPC4, ARPC5, ARPC5L, ARPP19, ARRB1, ARSB, ASAH1, ASF1A, ASL, ASPH, ASPSCR1, ASRGL1, ATF7IP2, ATG16L1, ATG3, ATOX1, ATP1A1, ATP1B1, ATP2A2, ATP2B4, ATP5F1B, ATP5PF, ATP6V1A, ATXN10, AZGP1, BAG2, BAG3, BAG5, BAK1, BANF1, BAX, BAZ1A, BBS9, BCAM, BCAP29, BCAP31, BCAT1, BCL2L13, BCL7C, BCLAF1, BGN, BLMH, BLOC1S2, BOLA2B, BORCS5, BORCS6, BRD4, BROX, BTD, BTF3, BTF3L4, BUD31, BZW1, C1QA, C1QBP, C1R, C2, C3, C4A, C5, C6, C7, C8A, C8B, C9, CA1, CA2, CA8, CAB39L, CACYBP, CALD1, CAMK2B, CAND1, CAP1, CAP2, CAPG, CAPN1, CAPN2, CAPN5, CAPNS1, CAPZA1, CAPZA2, CARHSP1, CASC3, CASK, CASP3, CASP6, CASP7, CAT, CAV1, CAVIN1, CBFB, CBS, CBX1, CBX3, CC2D1A, CCAR1, CCAR2, CCDC110, CCDC124, CCDC171, CCDC22, CCDC25, CCDC43, CCDC6, CCS, CCT2, CCT3, CCT4, CCT5, CCT7, CCT8, CD14, CD34, CD44, CD47, CD5L, CD74, CD9, CDC37, CDC42, CDC42BPB, CDC5L, CDH1, CDH11, CDH13, CDKN2AIP, CDR2L, CDSN, CDV3, CEACAM1, CELF2, CENPF, CENPV, CFAP43, CFL1, CHAMP1, CHD4, CHERP, CHKB, CHMP2A, CHMP4A, CHMP4B, CHORDC1, CIAPIN1, CIRBP, CKAP4, CKB, CLASP1, CLCC1, CLEC3B, CLIC1, CLIC4, CLIP2, CLMN, CLTB, CLTC, CMAS, CMBL, CMTM6, CNDP2, CNN1, CNN2, CNOT1, CNOT10, CNOT12, CNOT3, CNP, CNPY2, CNPY3, CNRIP1, CNST, COA6, COL12A1, COL14A1, COL18A1, COL4A1, COL6A1, COL6A2, COL6A3, COMMD2, COMMD4, COMMD5, COPA, COPB2, COPS2, COPS5, COPS6, COPS7A, COPS7B, COPS8, COPZ2, CORO1B, CORO1C, COTL1, COX15, COX5B, COX6A1, COXFA4, CP, CPSF7, CPT1A, CRABP1, CRBN, CREG1, CREM, CRIP2, CRK, CRKL, CRNKL1, CROT, CRYAB, CRYM, CS, CSAD, CSDE1, CSK, CSN1S1, CSN2, CSPG4, CSRP1, CSRP2, CSTF1, CSTF2, CTBP1, CTNNA1, CTNNB1, CTNNBL1, CTNND1, CTSB, CTSD, CTSL, CTSS, CTSZ, CTTN, CUL1, CUL3, CUL4B, CUL5, CWC15, CXCL2, CYB5B, CYB5R3, CYBB, CYBRD1, CYFIP1, CYP20A1, CYP39A1, CYRIB, CZIB, DAB2, DAG1, DAP, DAZAP1, DBI, DBN1, DCAF8, DCLK1, DCPH1, DCPS, DCTN1, DCTN2, DCTN3, DCTN4, DCTN5, DCTN6, DDAH1, DDAH2, DDB1, DDI2, DDX17, DDX21, DDX23, DDX28, DDX31, DDX3X, DDX41, DDX46, DDX6, DECR1, DEK, DENND4C, DENR, DES, DFFA, DGKA, DHRS11, DHRS7, DHX30, DHX36, DIABLO, DIAPH1, DKC1, DKK3, DLD, DLGAP4, DLST, DMD, DNAH8, DNAJA1, DNAJA4, DNAJB4, DNAJB6, DNAJC7, DNAJC8, DNAL1, DNM1L, DNPEP, DOCK9, DPP3, DPP7, DPP9, DPY30, DPYD, DPYSL3, DR1, DRG1, DRG2, DSC2, DSG2, DSP, DST, DSTN, DTNA, DUSP28, DUSP3, DYM, DYNC1H1, DYNC1LI2, DYNLL2, DYNLT3, ECH1, ECI2, EDF1, EEF1B2, EEF1D, EEF1E1, EEF1G, EEF2, EFEMP2, EFNB2, EGFR, EGLN1, EHD2, EIF2A, EIF2AK2, EIF2B1, EIF2S3, EIF3M, EIF4A1, EIF4A2, EIF5, EIF5A, EIF5B, ELAVL1, ELOA, ELOB, ELP1, ELP3, EMILIN1, EML1, EML2, EML3, ENAH, ENO1, ENOSF1, ENPP1, ENPP4, ENPP5, ENPP6, ENSA, EPB41L2, EPB41L3, EPCAM, EPHB3, EPHX1, EPHX2, EPPK1, EPRS1, EPS15, EPS15L1, ERAP1, ERAP2, ERC1, ERI3, ERP29, ESD, ESYT2, ETF1, ETFA, EVL, EWSR1, EXOC8, EXOSC6, EXOSC7, EXOSC9, F11R, F13A1, F13B, FABP3, FABP5, FABP7, FADD, FAHD2B, FAM107B, FAM120C, FAM151B, FAM174A, FAM184B, FAM50A, FAP, FARP1, FARSA, FARSB, FASN, FBLN2, FBLN5, FBXO22, FCGBP, FDFT1, FDPS, FERMT2, FGA, FGB, FGD1, FGG, FH, FHL1, FHL2, FHL3, FKBP3, FKBP4, FKBP5, FKBP9, FLNA, FLNB, FLNC, FLRT2, FLT4, FMR1, FNBP1, FNTA, FOLR1, FRG1, FRY, FSCN1, FST, FTH1, FUBP1, FUBP3, FUCA1, FXR1, G3BP2, G6PD, GAA, GABPB1, GALK1, GALK2, GALM, GAMT, GANAB, GART, GAS6, GATAD2A, GBP1, GCLC, GCN1, GDI2, GFPT1, GFRA2, GFUS, GGA1, GGA2, GGCT, GGPS1, GIPC1, GIPC2, GIT1, GLA, GLG1, GLIPR2, GLO1, GLOD4, GLUD1, GLYR1, GM2A, GMDS, GMFB, GMPPA, GMPR2, GMPS, GNA11, GNAI2, GNAI3, GNAO1, GNAQ, GNB2, GNB4, GNG10, GNG11, GNG2, GNL1, GNPDA1, GNPDA2, GNPNAT1, GNS, GOLGA2, GOLGA4, GOLGA5, GOLGB1, GORAB, GOSR1, GOSR2, GOT1, GP2, GPC1, GPD1L, GPI, GPS1, GPT2, GPX3, GRN, GRP, GRPEL1, GSDME, GSN, GSR, GSS, GSTA4, GSTM3, GSTM4, GSTT1, GTF2A2, GTF2F2, GXYLT1, GYG1, H1-0, H1-10, H1-4, H2BC21, HADH, HAGH, HBB, HCLS1, HDAC2, HDAC7, HDGF, HDGFL2, HDGFL3, HDHD2, HEBP2, HERC4, HEXA, HEXIM1, HGS, HIBADH, HIBCH, HIF1AN, HIKESHI, HINT2, HMBS, HMGA1, HMGCL, HMGCS1, HMGN5, HMOX1, HMOX2, HNMT, HNRNPA1, HNRNPA2B1, HNRNPA3, HNRNPAB, HNRNPC, HNRNPD, HNRNPDL, HNRNPH1, HNRNPH3, HNRNPL, HNRNPLL, HNRNPM, HNRNPU, HNRNPUL1, HNRNPUL2, HOOK3, HP, HP1BP3, HPCAL1, HPX, HRG, HS1BP3, HSBP1, HSCB, HSD17B1, HSD17B4, HSDL2, HSPA2, HSPA4, HSPA6, HSPA9, HSPB6, HSPB7, HSPD1, HSPE1, HSPG2, HSPH1, HTATIP2, HTATSF1, HTRA1, HYOU1, IAH1, IARS2, ICAM1, IDH2, IFIT5, IGBP1, IGFBP3, IGFBP5, IGFBP6, IGFBP7, IGL, ILF3, ILKAP, IMMT, IMPDH2, IMPG2, INO80D, INPP1, IPO5, IPO7, IPO8, IPO9, IQGAP1, IRF2BP2, ISCU, ISOC1, ITGA6, ITGB1, ITGB4, ITIH1, ITPKA, ITPKB, IVD, IWS1, JCHAIN, JPT2, JUP, KARS1, KCTD12, KDM1A, KHDRBS1, KHK, KIAA1217, KIAA1958, KLC1, KPNA3, KPNA4, KPNB1, KRT1, KRT14, KRT17, KRT18, KRT19, KRT2, KRT25, KRT3, KRT31, KRT5, KRT6A, KRT7, KRT73, KRT75, KRT83, KTN1, KYAT1, L3HYPDH, LAMA2, LAMA5, LAMB1, LAMC1, LAMP1, LAMP2, LAMTOR1, LAMTOR3, LAMTOR4, LAMTOR5, LANCL1, LANCL2, LAP3, LARP7, LARS1, LASP1, LCMT1, LCP1, LDHA, LDHB, LEMD2, LETM1, LGALS1, LGALS3, LIMA1, LIMS1, LIMS2, LIN7C, LLGL1, LMAN1, LMAN2, LMCD1, LMNA, LMNB1, LMNB2, LONP1, LPP, LRBA, LRG1, LRIG3, LRP1, LRP2, LRPAP1, LRPPRC, LRRC47, LRRC57, LRRC59, LRRFIP1, LRRFIP2, LRRK1, LSAMP, LSM14A, LSM3, LSM4, LSM7, LSM8, LSP1, LTA4H, LTBP1, LTBP4, LUC7L, LUC7L2, LUC7L3, LXN, LY6G6C, LYPLAL1, LZTFL1, MACROH2A1, MAD1L1, MAGED2, MAN2C1, MAP1B, MAP1S, MAP2, MAP2K1, MAP2K2, MAP3K20, MAP4, MAP7, MAPK3, MAPK9, MAPRE1, MAPRE3, MARCKSL1, MARS1, MAT2A, MATR3, MBLAC1, MBNL1, MCCC2, MCM2, MCU, MDH1, MDH2, MDK, ME1, MECP2, MEF2D, MEMO1, MEPCE, METAP1, METAP2, METTL26, MFAP1, MGAM2, MGST3, MIA2, MIA3, MID1, MMP2, MMRN2, MOB1A, MPI, MPP7, MRC2, MRI1, MRPL12, MSH2, MSI2, MSN, MSRA, MSRB3, MTA2, MTAP, MTDH, MTHFD1, MTPN, MTX1, MUSTN1, MVD, MVP, MXRA7, MXRA8, MYBBP1A, MYCBP, MYDGF, MYH10, MYH11, MYH14, MYH9, MYL6, MYL9, MYO1B, MYO6, MYOC, MYOF, MYT1L, NAA15, NAA25, NACA, NAE1, NAGA, NAMPT, NANS, NAP1L4, NARS1, NASP, NCBP1, NDRG1, NDRG4, NDUFA6, NDUFS5, NDUFV3, NECAP1, NECTIN1, NECTIN2, NEDD8, NELFB, NELL2, NES, NFIC, NHERF2, NHLRC3, NIBAN1, NIBAN2, NID1, NID2, NIPSNAP3A, NIT2, NKTR, NKX2-2, NLE1, NLRP1, NME2, NME3, NMRAL1, NOLC1, NONO, NOP14, NOP16, NOP2, NOTCH3, NPC2, NPEPPS, NPL, NPLOC4, NPM1, NPNT, NQO1, NQO2, NRAS, NRBP1, NRCAM, NRP1, NRP2, NSDHL, NSFL1C, NSUN2, NUBP1, NUCB1, NUCB2, NUCKS1, NUDC, NUDCD2, NUDCD3, NUDT1, NUDT15, NUDT16, NUDT5, NUDT9, NUMA1, NUP133, NUP37, NUP43, NUP50, NUP62, NUP88, NUP98, NUTF2, NXN, NXT2, OAF, OARD1, OAT, OCIAD2, ODF2, OGA, OGDH, OGFR, OLA1, OLFML1, OLFML3, OPA1, OSBP, OSBPL8, OSGEP, OXCT1, OXSR1, P4HB, PA2G4, PAAF1, PABPC4, PACS1, PACSIN2, PAF1, PAICS, PAIP1, PAK2, PALLD, PALM, PANK4, PAPSS1, PARK7, PARN, PARP1, PARVA, PAWR, PBDC1, PBXIP1, PCBD1, PCBP2, PCCA, PCCB, PCDH1, PCDHGC3, PCID2, PCMT1, PCNA, PCOLCE, PCP4L1, PDAP1, PDCD10, PDCD7, PDE12, PDE2A, PDHB, PDIA6, PDLIM1, PDLIM3, PDS5A, PDS5B, PEA15, PEBP4, PEF1, PELP1, PENK, PEPD, PEX14, PFAS, PFDN1, PFDN2, PFDN4, PFDN5, PFDN6, PFKFB2, PFKL, PFKM, PFKP, PFN1, PFN2, PGAM1, PGD, PGGT1B, PGK1, PGLYRP1, PGLYRP2, PGM1, PGM2, PGM2L1, PGM3, PGM5, PGP, PGR, PHF2, PHGDH, PHYHD1, PI16, PINLYP, PIP4P1, PITPNA, PITPNB, PKD2L2, PKM, PLBD1, PLBD2, PLCD1, PLEC, PLEKHA4, PLEKHA5, PLEKHO2, PLIN3, PLRG1, PLS1, PLS3, PLTP, PLVAP, PLXDC1, PLXDC2, PLXNB2, PML, PMPCA, PNN, POLR2A, POLR2C, POLR2E, POLR2F, POLR2G, POLR2H, PON1, PPA2, PPCS, PPIA, PPIB, PPIL1, PPIL3, PPIL4, PPM1A, PPM1B, PPM1H, PPP1CA, PPP1CB, PPP1CC, PPP1R12A, PPP1R14A, PPP1R18, PPP1R1B, PPP1R9B, PPP2CA, PPP2CB, PPP2R1A, PPP2R2A, PPP2R5A, PPP2R5E, PPP4C, PPP5C, PPP6C, PPWD1, PRDX1, PRDX2, PRDX5, PREB, PREP, PRKACA, PRKACB, PRKAR2A, PRKAR2B, PRKCSH, PRODH, PRPF3, PRPF38A, PRPF4, PRPF40A, PRPF6, PRPS1, PRPS2, PRPSAP1, PRSS8, PRUNE2, PSAP, PSAT1, PSMA1, PSMA2, PSMA3, PSMA4, PSMA5, PSMA6, PSMA7, PSMB1, PSMB2, PSMB3, PSMB4, PSMB5, PSMB6, PSMB7, PSMB8, PSMC2, PSMC4, PSMC6, PSMD10, PSMD12, PSMD3, PSMD5, PSMD6, PSMD7, PSMD8, PSMG1, PSPC1, PSPH, PTBP1, PTER, PTGDS, PTGES3, PTGFRN, PTGR1, PTGR2, PTK2, PTK7, PTMA, PTMS, PTP4A2, PTPN1, PTPN11, PTPN2, PTPN23, PTPRF, PTPRK, PTPRS, PTPRU, PTRHD1, PURA, PURB, PYGB, PYGL, PYGM, QDPR, QKI, QPCT, QPRT, RAB10, RAB11B, RAB14, RAB18, RAB1A, RAB1B, RAB21, RAB22A, RAB25, RAB2A, RAB5A, RAB5B, RAB6A, RAB7A, RAB8A, RAB8B, RABEP2, RABGAP1, RABGGTB, RAD23B, RAD50, RAD54L, RAI14, RALA, RALB, RAN, RANBP1, RANBP2, RANBP3, RAP1A, RAP1B, RAP2C, RAVER1, RBBP4, RBBP5, RBBP7, RBM10, RBM12, RBM14, RBM17, RBM22, RBM25, RBM3, RBM39, RBM44, RBM47, RBM8A, RBPMS, RBX1, RCC1, RCC2, RCOR1, RDX, RECK, RELA, REPS1, REV3L, RFTN1, RFX5, RGS10, RHOG, RIDA, RNASET2, RNF17, RNF213, RNF7, RNH1, RNMT, RNPEP, RNPS1, RO60, ROBO1, RP2, RPA2, RPE, RPL10A, RPL15, RPL17, RPL18A, RPL21, RPL23, RPL29, RPL30, RPL32, RPL34, RPL6, RPL7, RPL7A, RPL8, RPL9, RPLP0, RPLP2, RPN1, RPRD1B, RPS10, RPS11, RPS14, RPS15, RPS16, RPS17, RPS2, RPS21, RPS24, RPS27A, RPS27L, RPS28, RPS3A, RPS6, RPS7, RPS9, RPSA, RRAS, RRBP1, RRM1, RRP12, RRP9, RSL1D1, RSRC2, RSU1, RTCB, RTF1, RUVBL2, RWDD1, S100A11, S100A13, S100A14, SAA4, SAFB, SAMM50, SAP18, SAPCD2, SARNP, SART1, SBDS, SCARA5, SCARB2, SCFD1, SCIN, SCLY, SCN4A, SCO1, SCP2, SCRIB, SCRN3, SCUBE2, SDC4, SDCBP, SDE2, SDHA, SDHB, SDHD, SEC16A, SEC22B, SEC23A, SEC23B, SEC24C, SEC24D, SEC31A, SEC62, SELENBP1, SELENOP, SEMA5A, SEPTIN10, SEPTIN11, SEPTIN5, SEPTIN6, SEPTIN7, SEPTIN8, SEPTIN9, SERPINA10, SERPINB1, SERPINB12, SERPINB13, SERPINB5, SERPINB6, SERPINH1, SETD7, SF1, SF3A2, SF3A3, SF3B1, SF3B2, SF3B3, SF3B5, SFN, SFPQ, SGTA, SH3BGRL2, SH3BGRL3, SH3D19, SH3GLB1, SH3GLB2, SH3PXD2B, SHFL, SHTN1, SIN3A, SIPA1, SIRT2, SIRT5, SKIC2, SKIC3, SKIC8, SLC25A1, SLC25A10, SLC25A12, SLC44A2, SLMAP, SLTM, SMARCA1, SMARCA4, SMARCB1, SMARCC1, SMARCD2, SMARCE1, SMC3, SMPDL3A, SMPDL3B, SMS, SMTN, SMU1, SNAP23, SND1, SNRPA, SNRPA1, SNRPB, SNRPB2, SNRPC, SNRPD1, SNRPE, SNTB2, SNX1, SNX2, SNX3, SNX5, SNX6, SNX9, SOAT1, SOD1, SOD3, SORBS1, SORBS3, SORD, SP3, SPAG9, SPARCL1, SPART, SPCS3, SPINT1, SPR, SPTAN1, SPTBN2, SQOR, SQSTM1, SRA1, SRC, SRP19, SRP72, SRPK2, SRPRB, SRRM1, SRRM2, SRSF1, SRSF4, SRSF5, SRSF6, SSB, SSC5D, SSH3, ST13, STAB1, STAG1, STAMBP, STAT1, STAT3, STAU1, STIM1, STIP1, STK24, STK38L, STMN1, STOM, STRAP, STRN, STRN3, STUB1, STX12, STX18, STX4, STX6, STX7, SUB1, SUCLG1, SUMO1, SUMO3, SUPT6H, SVIL, SWAP70, SYCP3, SYNC, SYNE2, SYNM, SYNPO2, SZRD1, TACC1, TAF15, TAGLN2, TALDO1, TARDBP, TARS3, TATDN1, TAX1BP3, TBC1D20, TBC1D4, TBCA, TBCC, TBCD, TBL2, TCEA1, TCERG1, TCOF1, TCP11L2, TDRD9, TERF2, TES, TEX264, TF, TFG, TFRC, TGFB1I1, TGFBR3, TGM2, THNSL1, THRAP3, THTPA, THUMPD1, THY1, THYN1, TIA1, TIAL1, TIMCC, TIMP1, TIMP2, TIPRL, TJP1, TJP2, TKT, TLN1, TLN2, TMED2, TMED9, TMEM167A, TMEM263, TMEM87A, TMOD1, TMOD3, TMSB10, TMX3, TNC, TNFAIP8, TNPO3, TNS2, TNXB, TOLLIP, TOM1, TOMM20, TOP1, TOR1AIP1, TP53RK, TPD52, TPD52L1, TPI1, TPM1, TPM2, TPM3, TPM4, TPP1, TPRKB, TPT1, TRA2A, TRAPPC3, TRAPPC8, TRIM28, TRIM33, TRIM35, TRIOBP, TRIP10, TRIP11, TRIP12, TSC22D1, TSLIG3B, TSNAX, TSSK4, TST, TSTD1, TTC1, TTC38, TUBA1C, TUBB, TUBB6, TWF1, TWF2, TWSG1, TXN, TXNDC5, TXNL1, TXNRD1, U2AF1, U2AF2, U2SURP, UAP1, UBA1, UBA3, UBAP2L, UBE2G1, UBE2H, UBE2L3, UBE2N, UBE2O, UBE2R2, UBE2V1, UBE2V2, UBE2Z, UBE4B, UBFD1, UBL5, UBL7, UBLCP1, UBR1, UBR4, UBXN11, UCHL1, UFD1, UFL1, UGDH, UGP2, UGT1A1, UMPS, UNC45A, UPP1, UQCRC1, UQCRH, USP14, USP39, USP4, USP47, USP5, USP7, USP8, USP9X, UTRN, VAMP8, VAPA, VARS1, VASN, VASP, VCL, VCP, VIM, VNN1, VPS11, VPS26C, VPS35, VPS4B, VWF, WASF2, WASHC2A, WASL, WBP2, WDFY1, WDR1, WDR18, WFDC2, WFS1, WTAP, XDH, XPNPEP1, XPO1, XRCC1, XRCC4, XRCC5, XRCC6, XRN2, YBX3, YKT6, YLPM1, YME1L1, YTHDF3, YWHAB, YWHAE, YWHAG, YWHAH, YWHAZ, YY1, ZC3H13, ZC3H15, ZC3H18, ZC3H4, ZC3HAV1, ZFP91, ZFPL1, ZFR, ZNF207, ZNF428, ZNF706, ZRANB2, ZYX
